Paper: PMC7641117
Source: Rummagene, which extracts columns of genes from supplementary tables. Genes are given as human symbols even where the study used another organism, and not in the table's order.

Column: 41598_2020_75844_MOESM1_ESM.docx-1-Gene_name
Caption: were shared between the primary and CPM, n = 13 were novel (supplementary table **S1**)  Supplementary Information 1
Genes (13): AXIN1, CEACAM1, CLINT1, CORO7, DCAF12, DIP2C, FEM1C, KHDRBS3, KIAA0319L, POLR3GL, RELB, STK38, VEZF1

Column: 41598_2020_75844_MOESM1_ESM.docx-2-Located_Gene
Caption: were shared between the primary and CPM, n = 13 were novel (supplementary table **S1**)  Supplementary Information 1
Genes (12): CELF4, CHFR, EDNRB, EGFLAM, HCK, IGF2, NKX6-2, RASGRF1, SCAND3, ZNF256, ZNF461, ZSCAN18

Column: 41598_2020_75844_MOESM1_ESM.docx-3-Gene
Caption: were shared between the primary and CPM, n = 13 were novel (supplementary table **S1**)  Supplementary Information 1
Genes (14): AP1G1, BMP3, FGF5, GASK1A, GRM7, IGFBP7, NUP98, POLR2C, PTH1R, RFTN1, SLC34A2, TRANK1, TRIM5, ZKSCAN7

Column: 41598_2020_Article_75844.nxml--Gene_name
Caption: 2 Sixteen genes showed significantly decreased expression in CPM compared with primary CRC (Table **3**)  The top 10 genes with significantly altered expression (FDR < 0.1) in CPM samples compared with primary CRC samplesFABP6DEFA6DMBT1TTC38OLFM4IGHA1CES2NDUFS6P2RY11MUC2CD53CYR61CXCL12NR2F1CTGFCSTBTSC22D3DCNPTENNF-κBIA
Genes (18): CCN1, CCN2, CD53, CES2, CSTB, CXCL12, DCN, DEFA6, DMBT1, FABP6, MUC2, NDUFS6, NR2F1, OLFM4, P2RY11, PTEN, TSC22D3, TTC38
